Paper: PMC8129428
Source: Rummagene, which extracts columns of genes from supplementary tables. Genes are given as human symbols even where the study used another organism, and not in the table's order.

Column: 41389_2021_332_MOESM1_ESM.xlsx-Supplementary_Table_1-Unnamed_1
Caption: spectrometry37. For this, K562 cells were transduced with the BirA-ligase and avi-PRMT6 with a 2**1**  Supplementary Tables
Genes (175): ADAMTSL4, ADAR, AEN, AKAP17A, AKAP8L, ALYREF, AMOTL1, APOBEC3B, ASPM, BCLAF1, BMS1, BRCA2, CCDC86, CCDC9, CENPU, CHD2, CHTF8, CHTOP, CIRSR, CIZ1, CLK2, CLK3, CLK4, CWC25, CYLC1, DDX28, DDX47, DEK, DGCR8, DNTTIP2, DROSHA, ERH, ERVK3-1, EWSR1, FBXO11, FMR1, FRMD4A, FUS, FYTTD1, GATA2, GON4L, GPATCH8, GRSF1, GRWD1, HELZ, HNRNPAB, HNRNPC, HNRNPDL, HNRNPF, HNRNPH1, HNRNPH3, HNRNPR, HNRNPUL2, ILF2, ILF3, IQSEC1, KIF23, KIN, KLF1, KRR1, LEF1, LSM14B, LUC7L, LUC7L2, LUC7L3, LYAR, MBD1, MOV10, MRM3, MRPL15, MUS81, MYNN, NCBP3, NENF, NKAP, NKTR, NOC4L, NOL12, NONO, NOP10, NSD1, NVL, PHRF1, PNMA8A, POLDIP3, PPAN, PPHLN1, PPIG, PRKRA, PRMT1, PRMT6, PRPF19, PRRC2A, PRRC2B, QSER1, RALY, RBFOX2, RBM12B, RBM15B, RBM17, RBM22, RBM23, RBM34, RBM45, RBM4B, RBM6, RBMX, REXO4, RING1, RIOX2, RPL37A, RPL4, RPP14, RPS28, RRP1, RRP8, RRP9, RSRC2, RTCB, RUNX1, SACK1A, SAFB, SAFB2, SCAF1, SCAF11, SENP2, SF3B4, SFPQ, SGO2, SIRT7, SMG6, SMU1, SNRPE, SNRPF, SON, SOX6, SRFBP1, SRRM1, SRRM2, SRSF4, SRSF8, SSB, STRBP, SURF6, SYNCRIP, TAF15, TASOR, TBL2, TENT2, TERF1, TFG, THRAP3, TRA2A, TRAIP, TRIM27, TSLIG3A, TWNK, U2AF2, USP42, VGLL4, VIRMA, WDR12, WTAP, YBX1, YLPM1, ZC3H13, ZCCHC7, ZFR, ZNF106, ZNF184, ZNF444, ZNF579, ZNF638, ZNF845, ZSCAN29

Column: 41389_2021_332_MOESM1_ESM.xlsx-Supplementary_Table_2-Unnamed_7
Caption: spectrometry37. For this, K562 cells were transduced with the BirA-ligase and avi-PRMT6 with a 2**1**  Supplementary Tables
Genes (1051): AAAS, AASDH, ABCD3, ABCF1, ABL2, ACADM, ACBD3, ACBD5, ACP2, ACTMAP, ACTR1A, ACTR1B, ACTR2, AFG1L, AFG2B, AFMID, AGPAT4, AGPS, AIMP2, AIRIM, AJUBA, AKIRIN1, AKIRIN2, AKT2, ALG2, ALG8, ALKBH1, AMBRA1, AMD1, AMPD3, ANAPC10, ANAPC7, ANKIB1, ANKRD40, ANKRD50, ANO8, ANP32B, ANP32E, ANTXR2, AP3S1, AP4B1, AP4M1, AP5Z1, APH1A, APPBP2, APPL2, APTX, AQR, ARCN1, ARHGAP1, ARHGEF37, ARID1A, ARIH1, ARL1, ARL14EP, ARL15, ARL2, ARL5A, ARL8B, ARMC1, ARPC5L, ASAP3, ASH1L, ASNSD1, ATAD2B, ATF7, ATF7-NPFF, ATG13, ATP13A4, ATP5F1B, ATP5IF1, ATP5MF-PTCD1, ATP5PO, ATP6V0E2, ATPSCKMT, AUNIP, AURKB, AZI2, B2M, B4GAT1, BAG2, BAZ2A, BCAT2, BCL6, BCL7B, BCLAF1, BECN1, BIRC5, BIRC6, BMF, BMS1, BNIP1, BRD8, BRK1, BRPF1, BTBD19, BTG1, BTG2, BUD31, C14orf93, C16orf95, C17orf75, C19orf38, C1orf53, C21orf58, C2CD2L, C2CD5, C4orf33, C4orf36, C5orf22, C5orf34, C6orf120, C6orf47, C6orf62, CA11, CACTIN, CAGE1, CALM2, CALU, CAMKMT, CARD6, CATSPERD, CBFB, CBLL1, CBX3, CCAR2, CCDC107, CCDC124, CCDC71L, CCDC88A, CCDC90B, CCND1, CCND3, CCNG1, CCNG2, CCNI, CCRL2, CCT4, CCT5, CD70, CDC123, CDC25C, CDC26, CDC42SE1, CDCA2, CDCA7, CDCA8, CDK12, CDKL3, CDKN2C, CDKN2D, CENPK, CENPL, CENPP, CENPU, CEP192, CEP57, CEP85, CEP95, CFAP20, CFAP69, CHCHD2, CHD1L, CHIT1, CHST2, CIPC, CIRSR, CITED4, CKAP5, CLHC1, CLIC2, CLK4, CLPX, CLTC, CLTCL1, CMSS1, CMTM4, CNOT10, CNPY4, CNR2, COA6, COG4, COG8, COMMD1, COPS2, CORO7, CPNE1, CPQ, CRBN, CREB3L4, CSKMT, CSNK1A1, CSNK1D, CSTF2T, CTH, CTIF, CTR9, CTSC, CUEDC2, CUL1, CUL2, CXCL8, CYB5R4, CYCS, CYP20A1, CYP2E1, CZIB, DBT, DCAF17, DCAF6, DCTN1, DCTN5, DCXR, DDB1, DDIT3, DDX19B, DDX21, DDX46, DDX50, DDX6, DEPDC1B, DEPDC5, DERL1, DERL2, DFFA, DGCR6L, DHX37, DIPK2A, DKKL1, DMAP1, DNAJB1, DNAJB4, DNAJC2, DOHH, DPH3, DPM1, DPY19L4, DPY30, DSTYK, DTL, DTWD1, DUSP1, DYNC2I2, DYNLT2, E2F3, ECT2, EED, EEF2, EEIG2, EFCAB7, EFHB, EGF, EGLN2, EHMT1, EIF1, EIF2B1, EIF3G, ELMOD3, EMC1, EME1, EML2, ENPP3, EPS15, ERAP1, ERAP2, ERBIN, ERCC1, ERCC3, ERCC6L, ERCC6L2, ERMARD, ETF1, ETV3, EXOSC4, EXOSC5, EXOSC9, EZH2, F11R, FAABTP, FAF1, FAM133B, FAM228B, FAM8A1, FANCD2, FASTKD4, FBXL4, FBXO4, FBXW8, FCGRT, FEN1, FH, FKBPL, FLCN, FMC1-LUC7L2, FOS, FTL, FUBP1, FUS, FUT4, FUT5, GABPB1, GABPB2, GADD45B, GADD45GIP1, GALK2, GALNT11, GALNT4, GARS1, GART, GATC, GATM, GBA1, GCHFR, GEMIN6, GFOD1, GFOD2, GIPC2, GLCCI1, GLIS2, GLO1, GNAI3, GNL2, GOLGA3, GOLGA6L7, GPANK1, GPBP1L1, GPSM3, GRHPR, GSS, GTF2H1, GTF2H3, GTF2H4, GTPBP3, GTSF1, GUCD1, GUF1, GZF1, H1-2, H1-4, H2AC11, H2AX, H2AZ1, H2AZ2, H2BC11, H2BC12, H2BC15, H2BC4, H2BC5, H3C12, H4C11, HACL1, HADHA, HAUS4, HAUS8, HBE1, HDAC4, HDAC5, HDAC8, HECTD1, HEMK2, HERC1, HINT3, HIVEP1, HM13, HNRNPA0, HNRNPA3, HNRNPAB, HNRNPC, HNRNPF, HNRNPU, HOXB4, HP1BP3, HPS5, HROB, HSCB, HSDL2, HSF2BP, HSP90AB1, HSPA4, HSPA9, HSPB1, HSPE1, HSPE1-MOB4, HYAL3, HYCC2, IARS1, ID1, IER3, IFNAR1, IFT52, IFT70B, IFT80, IKZF4, ILF2, ILF3, IMMP2L, ING3, INKA2, INTS10, INTS7, IPO11, IPO7, IPO9, IQCH, IQGAP2, JADE2, JMJD4, JMJD6, JUN, JUNB, KAT2B, KATNB1, KBTBD4, KCNC3, KCNK5, KCTD5, KCTD9, KDM1A, KDM5C, KIAA0513, KIAA0586, KIAA1586, KIAA1958, KIF14, KIF22, KLHL20, KLHL27, KNTC1, KTI12, LAMTOR5, LATS1, LDAH, LENG8, LETM2, LIAS, LIG3, LIMA1, LIN54, LMBR1, LNP1, LNPEP, LRIF1, LRIG2, LRP2BP, LRPPRC, LRRC41, LRRC47, LRRC59, LRRC8B, LRRCC1, LRSAM1, LSG1, LSM7, LUC7L3, LYPLAL1, LZIC, MACC1, MAGOHB, MAN2A1, MAN2A2, MANBAL, MAP1B, MAP3K3, MAP3K7, MAP4, MAPDA, MARCHF7, MARF1, MASTL, MAT2A, MBD3L1, MBD6, MBLAC2, MBNL1, MBTD1, MCMBP, MCOLN1, MCRS1, MDH1, MECR, MED1, MED11, MED13, MED18, MED20, MED22, MED23, MEPCE, METAP1, METTL2A, METTL2B, METTL4, MGME1, MIS18BP1, MITD1, MKNK2, MLH1, MMADHC, MOB4, MOCS3, MOV10, MPHOSPH10, MRFAP1L2, MRPL1, MRPL13, MRPL18, MRPL20, MRPL27, MRPL3, MRPL30, MRPL39, MRPL40, MRPL58, MRPS12, MRPS14, MRPS15, MRPS18B, MRPS18C, MRPS23, MRPS28, MRPS7, MRTO4, MSTO1, MTBP, MTF2, MTFR1, MTG2, MTHFD2, MTRFR, MTTP, MTURN, MTX2, MUTYH, MYLIP, MYO9B, NAA15, NABP1, NADK2, NAPEPLD, NBEAL1, NCBP2AS2, NCOA7, NDC80, NDE1, NDUFA11, NDUFAF1, NDUFB9, NDUFS4, NDUFS7, NDUFV3, NEK2, NENF, NFE2, NFE2L2, NIP7, NKTR, NLRP1, NME1, NME1-NME2, NME2, NMNAT1, NOCT, NOL7, NOL8, NOP16, NPAT, NR1D1, NR6A1, NRAS, NRBF2, NRDC, NRL, NRM, NSL1, NUDCD3, NUDT5, NUMBL, NUP155, NUP205, NUP37, NUP54, NUP85, NUS1, NVL, ODAD4, ODR4, OLA1, OPA1, OR51B5, ORC1, OSTC, OTUD4, OXNAD1, PABPC1, PAFAH1B2, PAFAH2, PAK4, PALB2, PAN2, PARPBP, PATL1, PATL2, PAXBP1, PCBP1, PCLAF, PCM1, PCNP, PCNT, PDAP1, PDCD4, PDCD7, PDLIM7, PEMT, PEX1, PEX12, PEX13, PFDN4, PGBD2, PHRF1, PIBF1, PIDD1, PIGU, PIH1D1, PILRB, PITHD1, PLAU, PLEKHG2, PLEKHM3, PLK3, PLOD1, PMF1, PMF1-BGLAP, PMPCB, PMS2, POC1B, POC1B-GALNT4, POGLUT1, POLA2, POLDIP3, POLG, POLG2, POLR1A, POLR1F, POLR2A, POLR3D, POLR3E, POU2F1, PPFIA4, PPID, PPIG, PPIL4, PPOX, PPP1R13L, PPWD1, PRKAG1, PRKDC, PRMT3, PRPF38A, PRPF40A, PRPF40B, PSMA3, PSMA4, PSMC3, PSMC5, PSMD14, PSMD4, PSMD7, PSMD9, PSME3, PSRC1, PTCD1, PTGES2, PTK2B, PTPN12, PURA, PYCR2, QPCTL, RAB11B, RAB12, RAB30, RAB5A, RABGGTB, RAD51, RAD54L, RARS1, RASAL2, RBBP5, RBCK1, RBL1, RBM10, RBM12, RBM23, RBM28, RBM34, RBM43, RBM48, RBSN, RCOR3, RELA, RESF1, REV3L, REX1BD, REXO4, RFWD3, RFX1, RGL2, RGS5, RHAG, RIBC1, RIF1, RIOK1, RIOK2, RNF114, RNF121, RNF185, RNF187, RNF5, RO60, RPF1, RPL10A, RPL12, RPL13A, RPL14, RPL17, RPL19, RPL23, RPL26, RPL29, RPL32, RPL34, RPL35, RPL36A-HNRNPH2, RPL37, RPL38, RPL41, RPL5, RPL7A, RPL9, RPLP2, RPN1, RPS13, RPS14, RPS19, RPS2, RPS20, RPS23, RPS27, RPS3, RPS3A, RPS4X, RPS6, RPS7, RPS8, RPS9, RPSA, RRBP1, RRP15, RRP1B, RSBN1, RUFY1, RWDD1, S100A13, SART1, SASS6, SCAND3, SCAPER, SCN9A, SCRN3, SDE2, SEC13, SEC14L1, SEC23IP, SEC24A, SEC24C, SEC31A, SEC61B, SELENOH, SELENOW, SEM1, SENP1, SERAC1, SERBP1, SERPINB9, SETD2, SETD9, SETDB1, SF3A2, SF3B5, SFPQ, SFT2D1, SH3BP5L, SH3GLB1, SHPRH, SIRT4, SKIDA1, SLC10A7, SLC19A2, SLC1A5, SLC22A4, SLC25A11, SLC25A12, SLC25A13, SLC25A28, SLC25A33, SLC25A51, SLC29A3, SLC33A1, SLC39A3, SLC39A6, SLC3A2, SLC9C2, SLIRP, SLU7, SLX4IP, SLX9, SMARCA4, SMARCC1, SMCHD1, SMG1, SMG5, SMG9, SMIM14, SNAI1, SNAPIN, SND1, SNIP1, SNRNP200, SNRPA, SNRPB, SNRPC, SNRPE, SNRPF, SNX15, SNX3, SNX30, SNX33, SNX8, SOCS2, SON, SP2, SP5, SP7, SP9, SPAG5, SPAG9, SPAST, SPC24, SPHK2, SPPL2B, SRCAP, SRP19, SRP9, SRRM2, SRSF1, SRSF2, SRSF3, SRSF6, SSBP1, SSU72, ST6GAL1, ST6GALNAC1, ST7, STK26, STXBP3, SUCO, SUPT3H, SUPT7L, SUPV3L1, SUV39H2, SWSAP1, SWT1, SYF2, SYVN1, TAF1, TAF11, TAF12, TAF13, TAF1A, TAF1B, TAF2, TAF4B, TARDBP, TARS2, TATDN3, TBCD, TBL1X, TCF3, TCP11L2, TET1, THADA, THAP9, THOC1, THRAP3, TIGD5, TIMM22, TIMM9, TIPE1, TK1, TM4SF19, TM9SF4, TMCO6, TMED1, TMED10, TMED5, TMEM128, TMEM143, TMEM179B, TMEM183A, TMEM186, TMEM222, TMEM242, TMEM259, TMEM33, TMEM39A, TMEM51, TMEM69, TMEM79, TNPO3, TOLLIP, TOMM22, TOMM7, TOMM70, TP53BP2, TP53INP1, TPR, TRADD, TRAF4, TRAF7, TRIAP1, TRIM27, TRIM33, TRIM35, TRIM46, TRIP4, TRIP6, TRMT13, TRMT1L, TRMT2A, TSC1, TSEN15, TSLIG3A, TSSK3, TTC33, TTC4, TTI2, TUBA1B, TUBA1C, TXNDC12, TXNL1, UBA6, UBASH3A, UBC, UBE2B, UBE2D3, UBE2M, UBE2T, UBFD1, UBR2, UBR4, UBXN10, UBXN2A, UGP2, ULBP1, UQCC2, UQCRH, USE1, USP28, USP42, USP49, UTP18, UXT, VAMP4, VAMP7, VARS2, VEGFA, VPS28, VTI1A, VWA5A, WARS2, WASF2, WDPCP, WDR11, WDR27, WDR33, WDR4, WDR55, WDR64, WDR7, WDR74, WRNIP1, WSB1, WT1, WWP2, XAB2, XBP1, XNDC1N, XPR1, XRCC2, XTBD1, XYLB, YBX1, YJU2, YTHDC2, YWHAQ, ZBTB17, ZBTB34, ZBTB37, ZBTB4, ZC3H18, ZC3H6, ZCCHC4, ZCWPW1, ZCWPW2, ZDHHC3, ZDHHC6, ZDHHC7, ZDHHC8, ZFP1, ZKSCAN3, ZKSCAN8, ZNF148, ZNF165, ZNF181, ZNF202, ZNF250, ZNF266, ZNF281, ZNF326, ZNF335, ZNF398, ZNF408, ZNF425, ZNF443, ZNF558, ZNF561, ZNF593, ZNF609, ZNF687, ZNF821, ZNF865, ZNFX1, ZNRD2, ZSCAN12, ZSCAN20, ZSCAN21, ZSCAN25, ZSCAN26, ZSCAN30, ZSCAN5A, ZWILCH, ZWINT
